Gene lists read by software from the paper's tables and supplementary files (Rummagene). Names were converted to human gene symbols, whatever the organism studied; row order is not kept.

Genes (8): SOX2, FADD, WDR74, NANOG, POU5F1, GAPDH, ATF5, METTL14
Column: CAS-116-112-s001.docx-0-1_Primers_used_in_qRT-PCR_and_MeRIP_-qPCR_analysis

Paper: PMC11711053
